Gene lists read by software from the paper's tables and supplementary files (Rummagene). Names were converted to human gene symbols, whatever the organism studied; row order is not kept.

Genes (5): ARID2, SMARCA2, SMARCA4, SMARCC1, SMARCC2
Column: EMS118446-supplement-Supplementary_Tables.xlsx-Supplementary_table_1-Unnamed_9
Caption: Penicillin, 100 µg/ml Streptomycin, Thermo Fisher Scientific, 15140-122 at 37 °C and 5% CO2 (**Supplementary Table 1**)

Genes (30): ACTB, ACTL6A, ACTL6B, ARID1A, ARID1B, ARID2, BCL11A, BCL11B, BCL7A, BCL7B, BCL7C, BICRA, BICRAL, BRD4, BRD7, BRD9, DPF1, DPF2, DPF3, PHF10, SMARCA4, SMARCB1, SMARCC1, SMARCC2, SMARCD1, SMARCD2, SMARCD3, SMARCE1, SS18, SS18L1
Column: EMS118446-supplement-Supplementary_Tables.xlsx-Supplementary_table_4-BAF_subunit_names
Caption: Penicillin, 100 µg/ml Streptomycin, Thermo Fisher Scientific, 15140-122 at 37 °C and 5% CO2 (**Supplementary Table 1**)

Paper: PMC7614082
